Source: Rummagene, which extracts columns of genes from supplementary tables. Genes are given as human symbols even where the study used another organism, and not in the table's order.

Genes (5): SULT1A1 SULT1A3 SULT1B1 SULT1E1 SULT2A1
Column: jf2c02150.nxml--SULT_isozyme
Caption: human SULTs (SULT1A1, SULT1B1, SULT1E1, SULT1A3, and SULT2A1) were determined (Figures 4, S5, and **Table 3**)  Vmax and Km Values and Intrinsic Clearance (Vmax/Km) of EGCG Sulfation by Each SULT IsozymeaVmaxSULT1A1SULT1A3SULT1B1SULT1E1SULT2A1

Paper: PMC9284555
